Source: Rummagene, which extracts columns of genes from supplementary tables. Genes are given as human symbols even where the study used another organism, and not in the table's order.

Genes (1004): ABHD11 ABRAXAS1 ABTB2 ACAA2 ACACA ACAD9 ACADVL ACAT2 ACOT7 ACSS3 ACVR2B ADAM28 ADAM8 ADAMTS15 ADAMTSL1 ADD3 ADGRE5 ADGRF5 ADGRG1 ADIRF AEN AFF3 AFTPH AGAP3 AGFG2 AGR2 AIM2 AK1 ALDH3B1 ALDH7A1 ALKBH2 ALOX5AP ANAPC15 ANKRD12 ANKRD13A ANKRD30B ANKRD44 ANKRD9 ANLN ANO8 ANP32E ANTKMT ANXA6 ANXA8L1 AOC2 AP1S3 APEH APEX2 APOBEC3C APOBEC3G APOE APRT ARFRP1 ARHGAP11A ARHGAP11B ARHGDIB ARHGEF39 ARHGEF6 ARHGEF9 ARL6IP5 ARRB1 ARRDC1 ARSJ ASF1B ASPM ATAD2 ATF3 ATP1B1 ATP23 ATP2B4 ATP6V0E2 ATP8A1 ATPSCKMT AURKA AURKB BARD1 BCAR3 BCKDHB BCL2L11 BIRC5 BMP4 BRAF BRCA1 BRCA2 BRF2 BRI3BP BRIP1 BRPF1 BYSL C18orf54 C19orf33 C1orf21 C2CD2L C2CD5 C5orf34 CA12 CALM3 CAMK1 CAMLG CAP2 CASP10 CAT CAVIN2 CAVIN3 CBLB CBR3 CCBE1 CCDC15 CCDC3 CCDC34 CCDC69 CCDC93 CCDC9B CCN2 CCNA2 CCNB1 CCNB2 CCND3 CCNE2 CD177 CD24 CD47 CD9 CDA CDC20 CDC25C CDC45 CDC6 CDC7 CDCA2 CDCA3 CDCA5 CDCA7 CDCA8 CDH11 CDH24 CDK1 CDK10 CDKL1 CDKN2C CDKN3 CDON CDR2 CDYL2 CENPE CENPF CENPI CENPK CENPM CENPN CENPO CENPU CENPW CEP104 CEP120 CEP55 CFP CHAF1B CHKA CHRDL1 CHST14 CIITA CIP2A CISD3 CKAP2 CKAP2L CLCN4 CLDN1 CLDN7 CLIC3 CLSPN CNNM2 COA7 COL5A1 COL8A1 COQ2 CPA4 CREBRF CRLF2 CRTC2 CSF2 CST2 CST3 CST4 CST6 CTF1 CTNNBIP1 CTU1 CXCL2 CXCL8 CYB5A CYB5R2 CYBA CYFIP1 CZIB DAG1 DBI DCLK2 DCPS DDB2 DEDD2 DEMA1 DENND2D DEPDC1 DEPDC1B DGAT2 DHCR24 DHFR DHRS1 DHX33 DLGAP5 DMPK DNAJB2 DNAJB5 DNAJB9 DNAJC13 DNMT1 DNMT3B DNPH1 DOCK10 DOCK2 DOCK9 DPYD DPYSL2 DRC9 DSCC1 DSN1 DTL DTYMK DYNC2I2 DYRK3 E2F1 E2F8 EAF1 EBP ECH1 ECM1 EDNRA EFEMP1 EFEMP2 EHD2 EHHADH ELP6 EMB EME1 EMP2 ENDOD1 ENOSF1 ENPP1 ENSA ENTPD7 EPAS1 EPB41L4A EPHB2 ERCC2 ERCC6L ERMAP ERN1 ESAM ESCO2 ESPL1 ETFB ETV1 EXO1 FAABTP FADS2 FAM111A FAM111B FAM86B2 FANCA FANCI FANCL FASN FAT1 FAT4 FBXL13 FBXO32 FDPS FEN1 FEZ2 FGF5 FIRRM FKBP5 FKBP7 FLOT2 FMOD FOLR1 FOS FOXA2 FOXM1 FPGS FRMD4B FRMD5 FRMD6 FSCN1 FSIP2 FUT8 FXR2 FZD1 G6PC3 GAA GADD45A GALK1 GALNT5 GALT GAMT GARIN1A GAS6 GATAD1 GCLC GDF11 GDF15 GEN1 GGH GGT1 GINS1 GINS2 GINS3 GINS4 GJB2 GKAP1 GLCCI1 GLIPR2 GMFG GMPR GNG5 GPAA1 GPR39 GPRC5A GPSM2 GPX1 GPX3 GPX4 GRIK4 GSN GSTA4 GSTCD GSTK1 GSTM4 GSTZ1 GTF2IRD1 GTF3C3 GTSE1 H2AC17 H2AC4 H2AC6 H2AX H2AZ1 H2AZ2 H2BC14 H2BC15 H2BC5 H3C2 H4C1 H4C16 H6PD HACD1 HAUS8 HCFC1R1 HCFC2 HDAC9 HEG1 HELLS HERC3 HERC6 HFE HGSNAT HINT2 HIVEP1 HIVEP2 HJURP HKDC1 HLA-DMA HLA-DMB HLA-DPA1 HLA-DPB1 HLA-DRA HLA-DRB1 HLA-DRB5 HLTF HMGA2 HMGB2 HMGB3 HMGN3 HMGN5 HMMR HMSD HPSE HSD17B2 HSD17B8 HSPA1A HSPA4L HSPG2 HYI IAH1 ICA1 ICE1 ICMT ID1 IDH2 IDUA IFI27 IFI27L2 IFI35 IFI44L IFI6 IFIT1 IGFBP1 IGFBP4 IL1A IL1B IL24 IL31RA IL6 ILDR2 IMPA2 INCENP INO80C INSIG1 IQGAP3 IQSEC2 IRAK2 IRS2 ITGA2 ITGA5 ITGB4 JMJD4 JMJD6 JMY JPT1 KANK2 KAT2B KATNB1 KCND1 KCNN4 KDM3A KDM6B KDM7A KIAA0319L KIAA0586 KIF11 KIF14 KIF15 KIF18A KIF20A KIF20B KIF23 KIF2C KIF4A KIF4B KIFC1 KISS1 KLF11 KLF16 KLF2 KLHL24 KLHL4 KNL1 KNTC1 KRT19 KRT34 KRT81 LAMA1 LAMB1 LANCL1 LAPTM4B LAPTM5 LARP1B LBR LCN2 LDAF1 LGALS1 LGALS12 LGALS3BP LGR4 LHPP LIF LIG1 LIPA LIPG LIPH LMNB1 LMO7 LOXL4 LPAR1 LPCAT3 LPCAT4 LRRC15 LRRC8C LTBP1 LXN LY6E MACF1 MAD1L1 MAD2L1 MAEL MAFF MAFG MAGED1 MAGI1 MAGI3 MAL2 MAMDC2 MAMLD1 MAN1A1 MANSC1 MAP3K6 MARCHF2 MARCKSL1 MARVELD1 MAST4 MASTL MATN2 MBOAT1 MBOAT7 MCM10 MCM3 MCM4 MCM5 MCM6 MCRS1 MCUB MDFIC MDK ME3 MED11 MELK MELTF METRN METTL26 MGST2 MICU2 MID1 MINDY1 MKI67 MLST8 MMAB MMS22L MND1 MNS1 MOCS1 MORC4 MOXD1 MPDU1 MRPL12 MRPL27 MSRB2 MST1R MTFR2 MTHFD2L MXD1 MXRA7 MXRA8 MYBL1 MYBL2 MYC MYL6 MYL9 MYO5C MYPN NAA38 NAGLU NAXE NCAPD2 NCAPD3 NCAPG NCAPG2 NCAPH NCF2 NCOA3 NCS1 NDC80 NDUFA7 NDUFAF3 NDUFAF8 NDUFB2 NEIL3 NEK2 NEMP1 NEURL1 NF1 NFE2L3 NFIL3 NFKBIB NFKBIE NFKBIL1 NGF NHERF2 NICN1 NINJ2 NIPSNAP3A NMU NOP2 NR1D1 NREP NRGN NRM NRSN2 NSL1 NT5DC1 NTN4 NUAK2 NUDT1 NUDT14 NUF2 NUSAP1 OGFOD3 OGG1 OIP5 OLFML2A ORAI3 ORC1 ORMDL2 OSBPL10 OSER1 OSGIN1 OSR1 OSTF1 OTUB2 OTULINL OVGP1 P2RY2 PABIR2 PACC1 PARP1 PARP9 PARPBP PAXX PBK PBX1 PCCB PCED1A PCNA PCSK9 PDHB PDK2 PDLIM1 PES1 PHF19 PIGU PIM1 PIMREG PKD2 PKIB PLAAT4 PLAT PLCE1 PLD1 PLEK2 PLEKHH2 PLK1 PLK4 PLLP PLS1 PLSCR4 PNKP PNO1 PNPLA1 POGLUT3 POLA1 POLA2 POLD1 POLE2 POLQ POLR1D POP1 POP5 PPDPF PPIC PPIF PPIL2 PPL PPP1R15A PPP1R18 PRC1 PRDM8 PRICKLE2 PRIM1 PRLR PRR11 PRR16 PRSS23 PRTFDC1 PSMC3IP PTGES PTMS PTN PTP4A3 PTPRB PUS3 PXDC1 PXMP4 PYCARD RAB27A RAB30 RAB38 RAB3IL1 RABAC1 RACGAP1 RAD51AP1 RAD54L RARRES2 RASA4B RASD1 RASSF4 RBBP7 RCAN3 REEP6 RELB RETSAT REX1BD RFC3 RFC4 RFC5 RFPL4AL1 RFX5 RGCC RGS4 RHOJ RIBC2 RIGI RILPL1 RMC1 RMDN1 RMI1 RMI2 RMND1 RMND5A RNASEH2A RNASEH2C RNF19B ROBO1 ROR1 RORA RPA3 RRAS RRM1 RRM2 RTKN2 RTL8B RUMY2 RWDD2B S100A16 S100A3 S100A4 S100A6 SACK1D SAMD9 SAMD9L SAMHD1 SANBR SARDH SCG5 SCML2 SCN9A SCNN1A SDC2 SDC3 SEL1L SEL1L3 SELENBP1 SEMA3A SEMA3C SERINC2 SERPINA1 SERPINB1 SERTAD4 SESN3 SETMAR SFN SFR1 SFXN2 SFXN3 SGO1 SGO2 SH3BGRL SH3BGRL3 SH3GLB2 SH3PXD2B SHC3 SHCBP1 SHISA3 SIK1 SIM2 SIRT3 SKA1 SKA2 SKA3 SKIL SLAMF7 SLC16A12 SLC16A13 SLC22A15 SLC25A1 SLC25A11 SLC25A23 SLC25A33 SLC25A38 SLC25A40 SLC29A1 SLC29A2 SLC2A12 SLC2A4RG SLC37A4 SLC39A4 SLC44A2 SLC47A1 SLC4A11 SLC66A3 SLC67A1 SLCO4A1 SLCO4C1 SLF2 SMAD7 SMARCA2 SMC2 SMC4 SMOX SMPDL3A SMUG1 SMYD2 SNTB2 SNX10 SNX7 SOD3 SORL1 SOWAHC SOX4 SPA17 SPAG5 SPANXB1 SPATA33 SPATC1L SPC24 SPC25 SPDEF SPIN2B SPIN4 SPINT2 SPNS2 SPOCD1 SPOCK1 SPTAN1 SQOR SRD5A3 SRGAP2B SRPX SSBP2 ST3GAL5 ST3GAL6 ST8SIA4 STARD4 STAT6 STAU2 STK25 SUCLG2 SULT1C2 SUMF2 SYNE2 SYNJ2 SYT1 SYTL2 SYTL4 TACC3 TAF10 TAF4B TAGLN2 TAPBPL TBC1D3G TBC1D7 TBC1D8 TBXAS1 TC2N TCEA3 TCF19 TCN2 TET3 TFAP2C TGFBI TICRR TIMELESS TK1 TLR4 TLR6 TM2D3 TM7SF3 TMA7 TMEM106C TMEM141 TMEM14A TMEM154 TMEM160 TMEM168 TMEM175 TMEM268 TMEM39B TMEM53 TMEM54 TMEM71 TMEM92 TMPO TMT1A TMTC4 TMX4 TNFAIP3 TNFAIP8 TNFRSF9 TNFSF10 TNFSF15 TNS4 TOGARAM1 TOP2A TP53I11 TPGS2 TPX2 TRDMT1 TRERF1 TRIB3 TRIM29 TRIP13 TRMU TROAP TRPT1 TSACC TSC22D2 TSPAN13 TSPAN15 TSPAN4 TSPAN9 TSPYL2 TSSC4 TST TTC31 TTK TTLL1 TXNIP TXNL4B TYMS UBASH3B UBE2C UBE2T UBR7 UBXN11 UCP2 UGT8 UHRF2 UNG UNK UPP1 UQCC2 UROS USP36 USP5 UTP14A UXS1 VANGL1 VCL VEPH1 VNN1 VPS28 VSIG1 VSTM2L WASHC2C WDR17 WDR76 WDR81 WWC1 XRCC2 YBX3 YRDC ZBTB34 ZC3H12C ZC4H2 ZCCHC7 ZDHHC16 ZFAND2A ZHX2 ZHX3 ZNF100 ZNF275 ZNF277 ZNF296 ZNF316 ZNF317 ZNF354A ZNF367 ZNF468 ZNF473 ZNF496 ZNF581 ZNF622 ZNF678 ZNF696 ZNF697 ZNF699 ZNF76 ZNF777 ZNF787 ZNF805 ZNF85 ZPR1 ZSCAN21 ZWILCH ZWINT
Column: EVA-13-1673-s001.xlsx-REGULATED_GENES-Unnamed_1
Caption: down‐regulated in 3 independent “evolved” populations as compared to three independent “naïve” populations (Table **S2**)  Table S2  Click here for additional data file

Paper: PMC7428804
